Paper: PMC4472038 (part 1 of 5)
Source: Rummagene, which extracts columns of genes from supplementary tables. Genes are given as human symbols even where the study used another organism, and not in the table's order.

Column: mmc4.xlsx-Table_S3-Table_S3_Identity_Scores_Fetal_Test_Set_Figure_1C
Caption: identity score of 0.92, of which 33 samples (87%) had an identity score >0.8 (**Table S3**)  Table S3. Identity Scores of All Test Sets and the Different Lists of the 500 Most Variably Expressed Genes, Related to Figures 1, 3, 4, and 5
Genes (468): HMGCS2, TSPAN1, DEFB1, PDX1, DPT, FITM1, IRX2, APOB, APOC2, MAB21L2, PHGR1, PAX7, LHX9, NHLH2, SFRP5, IGLON5, SPHKAP, HOXD8, INS, GCG, AGTR2, CHGA, WNT6, NKX2-5, HJV, ACTN2, LGALS2, HLA-DRB5, CELA3A, TNNI1, SOX21, NR5A1, GHRL, FOXA1, PNRC2, PRR32, SHOX2, PITX1, MYO18B, ARHGAP36, SERPINA1, IL36RN, APOA4, MYL7, TFAP2A, PSG11, PGAM2, LIPF, PPP1R1A, WT1, CD5L, CHGB, ACTG2, DCT, DMRT2, SPRR1B, FOXD3, EIF1AY, PLPPR3, NEUROD2, IRX1, INA, CALML6, SGCA, HES2, CAPN6, HAND1, FOXF1, CHP2, HOXB9, CSRP3, PLP1, MSX2, CLDN4, ANGPTL3, SULT2B1, MYOG, MYL4, CRCT1, TFPI2, LMOD3, HOXD9, MYOZ2, ELAVL3, CYP17A1, XIRP2, STMN2, KRT5, PSG6, HOXD10, SERPINA6, HBZ, AGT, SPOCK3, MAL, GPR22, CRABP1, TRIM29, CLIC6, NELL1, GREP1, PLG, DDC, KRT7, NPPA, GATA5, NPHS2, DLL3, HNF4G, UNC45B, BTBD17, PRR15, ACTL6B, HLA-DRB1, WNT7B, INSL4, SYPL2, ALDH1A2, LAIR2, MYL3, CLDN2, TP63, FBN3, CASQ2, CST6, KRT78, SEZ6L, PRODH2, PAPPA2, HOXA10, C9orf152, MYL1, SLC18A3, FABP1, RBP4, GABRP, PRPH, SHH, CKM, TBX15, DES, BRINP3, SCEL, PSG9, CYP19A1, SOX2, SLC35F1, SIX1, CRYAA, CYP11A1, SPRR3, BARX1, COL17A1, MUC6, LYPD2, CSH2, LMOD2, MYL2, GPD1, CLIC3, SOX10, CALML3, AHSG, ELAVL4, ALX4, FXYD6-FXYD2, KRT17, TCF21, LIN28B, HOXC8, CELF3, NMRK2, PRAP1, TNMD, PLN, PRSS8, HOXA5, CPA1, DSG3, XIRP1, APOA2, LGALS7, TNNT3, CORIN, PLCXD3, DPYSL5, CDK5R2, TNS4, CRYGC, EMILIN3, RBM24, STYXL2, DSC3, IHH, SFTPC, TFAP2B, ABRA, B3GNT3, AGXT, GJB1, CPA2, RBFOX1, GATA4, CALML5, HOXC6, NELL2, CPB1, TRIM54, POU3F1, TRIM55, AQP4, MUC15, CLCA1, AMHR2, TYRP1, GSTA1, NEUROD1, SMYD1, BMP3, MUC5AC, ZBED2, HAND2, KRT6B, USP9Y, HBE1, KRT1, VIT, FOXF2, C7, CELA3B, FGB, SLC13A4, DUSP9, NR0B2, HCAR2, TNNI3, MTUS2, SIGLEC6, BRINP1, MYH11, LGALS14, RSPO2, ATCAY, ERVW-1, KIF5A, TECRL, KNG1, TAC1, LGALS7B, WFDC2, HOXA9, TNNI2, MYOT, PAX2, ISM2, VSTM2A, APOH, DNER, SERPINC1, MEP1A, PCSK2, SHD, SCGB3A2, FOXA2, PRR15L, FXYD2, FABP7, UGT3A1, SYT4, TMPRSS2, CTRC, SPINK5, KRT80, EVPL, NPPB, HOXD11, INSM1, MFAP5, KRT15, SFN, SMIM24, SERPINA3, KRTDAP, RAB25, FGG, MAB21L1, S100P, FGA, GAD2, LYPD1, TFAP2C, FOXA3, DHRS7C, STMN4, SLC39A5, TBX5, HSD3B1, NCAN, APOD, PAGE4, KRT4, LRP2, HSPB7, UPK1B, GJB3, TACSTD2, AOC1, SLC12A1, PITX2, MYBPC1, CRYBA1, MYBPH, ST8SIA2, SLC5A1, WIF1, CDHR5, KDM5D, TUBB2B, SHOX, EBI3, LY6K, F2, ZIC1, FXYD3, TNNC1, CTSE, CGA, PAX3, GATA3, HLA-C, REG3G, S100A14, RIMS4, CSH1, ARPP21, TRIM63, EEF1A2, VTCN1, NECTIN4, SERPINE1, SLN, CEL, CYP4A22, CRYBA4, C1orf116, GDAP1L1, TM4SF4, MYBPC3, PENK, CLDN18, MYH7, CLPS, OVOL1, CLCN1, SMPX, MB, ZNF750, CHRND, CPA5, C4orf54, MRLN, MEOX2, VGLL1, CAPNS2, KISS1, SIX2, NOTUM, TFF1, DCX, LDB3, WNT3A, KRT13, MNX1, LY6D, PSCA, PLA2G2A, SULT2A1, HSPB3, AMBP, UGT2B4, CDH16, AGR3, KRT23, TFF2, MUC13, PKP1, NEFM, C1orf105, HOXC10, ITGB6, PAH, TTR, SERPIND1, BHMT, RPS4Y1, AFP, FGL1, COXFA4L3, TSPAN8, SERPINA4, TNNC2, HOXA7, APOA1, KLHL41, TRDN, KRT24, PTPRZ1, SLC22A11, ASCL1, MYH6, PHOX2B, TNNT2, ITIH1, HOXB8, CADM3, CRLF1, ITIH2, MYT1L, GCM1, KIF12, TF, GAP43, WNT7A, ERBB4, ANKRD1, TTN, ATP6V1B1, HHATL, KRT6A, DSG1, SERPINB5, TBX4, NLGN4Y, APOC3, COX6A2, SRL, SYNPO2L, EMX2, NSG2, PRL, C2orf72, CXCL14, GP2, HOXA11, ACTA1, SRPK3, GJB6, CBLIF, MYH3, CALB1, THBS4, MYL11, GRHL3, POPDC3, ALB, ALDOB, SERPINI2, EBF3, RNF128, KRT14, CAV3, STAR, MYPN, SPINK1, SERPINB2, GSTA2, GNAO1, SCGN

Column: mmc4.xlsx-Table_S3-Unnamed_3
Genes (465): CELA3A, CRYAA, FOXF2, CPA1, CLDN3, CHGA, KRT4, SLC17A6, NHLH2, ELAVL3, A1BG, NCAN, DSG3, TFAP2C, ARHGAP36, CAPN6, HOXB9, DMRT2, KRT6B, VGLL2, FOXA2, SLC12A1, MUC13, KRT25, MUC5AC, C2orf72, BHMT, SPRR1B, RAB25, TNMD, APOA2, CDK5R2, SERPINA5, MYT1L, RPS4Y1, HSPB7, REG4, KLHL41, SERPINB13, AMBP, ITIH1, UGT3A1, MYPN, TNNI3, NMRK2, SPHKAP, AQP4, EBF3, FBXO40, KLHL40, VSTM2A, TMEM238L, FABP1, SPRR3, PRODH2, GDAP1L1, KRT71, TBX5, SERPINC1, AFP, IRX1, PLA2G4F, ISL1, TNNI2, CCNO, LMOD2, S100A2, PLA2G2A, KNG1, PTGER1, NKX2-5, CD5L, TRIM55, HOXD11, LHX2, MYL11, FOXA3, PGAM2, MYO18B, ADPRHL1, GATA5, CACNG1, UGT2B4, RSPO2, CLCN1, DES, CALML5, SALL1, UGT2B7, CRABP1, CHP2, NR0B2, SFTPC, SFRP5, CTSE, IRX2, NSG2, CTRC, CEL, HSPB3, SYT4, MAB21L1, PITX1, TNNT2, BARX2, ASGR2, APOB, TBX15, AOC1, SRL, KRTDAP, GREP1, HOXC6, MYL4, TAC1, ATP2A1, CXCL14, MYBPH, USP9Y, APOA1, APOBEC2, GRHL3, MYOT, PRAP1, XIRP2, CLIC6, DSG1, HOXC11, MYBPC3, CLDN4, FXYD6-FXYD2, IHH, TRDN, SOX2, COL17A1, CLDN2, SGCA, SERPINA6, CLCA2, WIF1, TMPRSS2, TFF1, CLPS, GJB6, SERPIND1, ANKRD1, GSTA1, NEUROD1, SERPINA1, LDB3, MUC6, KRT13, DCX, INS, EPS8L3, CRLF1, SYNPO2L, ZNF750, HAND1, AGXT, EIF1AY, MOGAT2, MEP1A, LHX9, CALML6, TFAP2B, SMPX, DSC3, TSPAN8, INSM1, PLCXD3, DNER, TSPAN1, TFF2, NLGN4Y, MNX1, MYL2, F2, HHATL, MYL7, GP2, TTN, SULT2A1, ATP4B, C9orf152, MYOZ2, SYPL2, NKX6-2, AMHR2, DCT, ACTL6B, MYL1, STMN4, ARG1, MYBPC1, WT1, ANXA13, UNC45B, CPB1, MUC5B, MYL3, CCDC141, CBLIF, TRIM29, KRT1, SFTPB, KRT14, LGALS2, FXYD3, DLK1, FGG, LRTM1, PENK, SERPINA4, FITM1, PAX2, DEFB1, SFN, TBX1, EMX2, ITIH2, SULT2B1, MYH3, CALB1, HLA-DRB5, ATCAY, SERPINB2, MYH11, KDM5D, FGB, WNT10A, C7, LY6D, CASQ1, CST6, SYNPR, PRPH, DDC, SMYD1, CBLC, SERPINI2, CAPN8, SCGN, HCAR2, GHRL, SLC5A12, EEF1A2, CKM, TTC9B, CXCL17, COX6A2, TACSTD2, KRT5, GJB1, SERPINB5, NPHS2, PRR15L, CPA2, EVPL, PHGR1, IRX5, LHFPL3, PSCA, MYH7, IVL, CYP4A22, ALX4, PHOX2B, COXFA4L3, CALML3, TNNC2, RBP4, ANGPTL3, CLDN6, SRPK3, TNNC1, CYP17A1, PNRC2, NKX2-1, PKP1, TCF21, ADAMDEC1, HOXC8, FGL1, CLCA1, OVOL1, SLN, HOXA10, PAX7, UNCX, HLA-C, SLC39A5, CELA3B, PLN, INA, NPPB, SOX10, TBX4, CYP2C18, PAX3, NEUROD2, LGALS7B, BARX1, CWH43, OTX2, KRT78, MAB21L2, SIX2, MYOCD, ALB, TNNI1, CRYBA1, HOXC9, SCEL, GABRG2, SALL3, LGALS7, CHGB, HOXD10, NR5A1, CAV3, CCDC198, B3GNT3, CRYGC, SULT1C2, HRG, A1CF, NECTIN4, HOXB5, POPDC3, SPINK5, SMIM24, GSTA2, SCG3, KRT80, KIF12, ABRA, MYOG, TTR, CRYBA4, PITX2, FOXF1, CASQ2, AGT, KRT15, ASCL1, REG3G, MISP, TM4SF4, PTF1A, FXYD2, HOXA9, PRSS8, S100A14, DHRS7C, KIF5A, CARTPT, PRR32, CPA5, ACTA1, CDHR5, STAR, HAL, TF, TP63, SCG2, CDH16, AHSG, UPK1B, SPRR1A, KRT6A, PITX3, SCRT2, AGR3, NKX2-3, ACTN2, SHOX, GPR22, ALDOB, CSRP3, TYRP1, FOXA1, LYPD2, HOXC10, HMGCS2, DPYSL5, MYH6, HAND2, HOXA7, MRLN, FGA, TRIM63, STYXL2, APOH, GAP43, SCT, CADM3, CRYBA2, CELF3, PAH, HJV, APOC3, LMOD3, FGFBP1, CAPNS2, FABP7, XIRP1, APOC2, TMEM82, ITLN1, PRRX1, SLC6A19, ARPP21, GCG, CEND1, ALX1, CHRND, CDH17, SPINK1, HOXA11, CRCT1, NEB, MB, SHOX2, HOXB8, HNF4G, BHLHE22, KREMEN2, IL36RN, C1orf105, TRIM54, SPRR2D, TECRL, KRT17, CORIN, WNT7B, PDX1, DLL3, ZIC1, C4orf54, APOA4, TNNT3, SOX21, HOXB7, ACTG2, GAD2, NPPA, SIX1, NPC1L1, STMN2, MAL, HOXD9, CYP4F12, SCGB3A2, HLA-DRB1, SERPINA3, HBE1, DPT, LIPF, PLG, GATA4, NKX6-1, OTX1, HPN, CLDN18

Column: mmc4.xlsx-Table_S3-Unnamed_6
Genes (467): DEFB1, FUT3, LGALS4, FGG, ZG16, SLC2A2, G6PC1, CBLC, POU3F3, XIRP2, CYP3A4, ITLN2, FATE1, REG1B, CSRP3, CYLC2, HORMAD1, FABP2, C3orf85, HNF4G, SLC10A2, CETN1, MUC13, PKLR, TEKT1, HMGCS2, DPEP1, CYP17A1, TNP1, CRISP2, FOXA1, MUC17, SERPINA4, CYP2B6, AQP5, ANKRD1, GPA33, SST, AKAP17A, GGT6, PPP2R3B, NPPB, GUCA2B, LDHC, TUBA3C, FOXA3, FGL1, MUC2, DMBT1, ASB15, CCDC198, CELA3A, CXCL17, CIMIP1, SLC9A2, DPYS, MS4A8, CPA1, STAR, GABRG2, APOB, CDH17, PRND, SEPTIN12, HNF4A, SLC15A1, CLCA4, PGC, UGT1A9, TCP11, FOXA2, XDH, FGB, CCL25, GDA, CYP2C18, CLDN2, MYBPC3, SPATA16, MYOM3, PLA2G2A, ELAVL2, AHSG, DEFB119, SMCP, PPP1R3A, SLC26A9, SFTPA2, ADAM30, ALPI, NRAP, MYH6, AMN, HOXB9, OVOL1, PRSS3, VSTM2A, KRT20, TRIM15, CPN2, SYCP1, MTTP, CYP11B1, AMBP, ACTL7B, TFF1, PRR30, PRSS1, FUT9, DAW1, CTRB1, VAMP7, REG3A, CYP2C9, ORM1, ACSM2B, SYCN, PAH, DMRT1, FSCB, PIGR, TM4SF5, ETNPPL, EIF1AY, BRDT, ITIH1, PRM1, SLC6A19, PLA2G4F, SMYD1, ZBBX, DDX3Y, ALDOB, ANKRD7, ST8SIA3, MYH7, SMIM31, EPPIN, APOA4, MYO18B, USH1C, FABP1, GSTA1, RPS4Y1, CYP2C19, TEX44, PCK1, GK2, MARCHF10, GC, DHRSX, CARTPT, GTSF1L, HHLA2, PNLIP, ADAM29, GATA4, GLYAT, AMER2, ADH4, GSTM1, TEX101, SMIM24, BOLL, ACTA1, HABP2, PRSS8, BICDL2, CDX1, LCN2, TRIM55, HDGFL1, ACTL7A, DAZL, CEACAM6, GUCA2A, LRRC31, MUC5AC, GLYATL1, TMEM82, SLC44A4, KDM5D, B3GNT6, PAPOLB, TMPRSS2, PLCXD1, ISX, GJB1, RBM46, FXYD3, AQP8, MROH2B, ROPN1, CHP2, RFX4, BTNL3, TFF2, PDHA2, TBX5, CHGB, ZPBP2, LMOD2, GCG, MOGAT2, AKR1B10, HSD17B2, RBP2, CRP, AKAP4, PENK, SEPTIN14, ALB, BHMT, MB, DEFA6, PRR15L, SCNN1G, TKTL1, ANKRD40CL, ASMTL, GKN1, WDR87, TMEM72, MEP1A, DDX4, FRMD1, CPLX2, DLK1, BPIFB1, APOH, UGT1A1, CTNNA2, ANKS4B, PSAPL1, SERPINA6, AOC1, SACK1E, TM4SF4, TMPRSS15, MT1H, MIOX, SLC13A2, GTPBP6, MGAM2, MOGAT3, UGT2A3, TNNI3, CLCA1, C10orf71, ADGRF1, ANGPTL3, MAT1A, TMCO5A, CDX2, ZFY, USP9Y, TTR, SLCO6A1, KASH5, AFM, BNIP5, OTC, SULT1E1, COL17A1, EPS8L3, B3GNT3, REG3G, MEP1B, TMIGD1, ARL14, FUT6, SCGB3A2, SERPINB5, CDHR2, HRG, CAPZA3, MYL2, PRODH2, CYP4F2, PLA2G12B, ACSM2A, C10orf62, ACSBG2, SFTPB, BOD1L2, UGT2B17, CEACAM5, PPP3R2, SLC26A3, SLC1A6, SPATA22, LIPF, SPINK1, PLEKHS1, MYO1A, MYL7, UTY, UGT2B4, AQP4, COL6A5, C9orf152, CYP4A11, SLC5A1, CFAP107, FAM81B, TINAG, ANXA13, LRRC19, ADAMDEC1, DDC, HSF5, ADAD1, GKN2, ZNF84, UBQLN3, P2RY8, CKM, CELA3B, CA10, MYT1L, SI, A1CF, AADAC, RAB25, SLC17A4, CLDN3, SLC30A10, ERICH3, CLRN3, ACTRT2, CTRC, HJV, SLC13A1, TECRL, HMGB4, APOC3, CDHR5, ADGRG7, SLC22A8, RNF17, SLC28A1, SLC25A6, KCNQ2, IHH, MS4A10, C1orf210, ADAM2, UGT1A10, SFTPC, STMN2, C16orf82, CEACAM7, PIWIL1, NXPE1, TEX55, LELP1, GCNT3, F11, CLDN18, REG1A, BBOX1, UGT3A1, C9, CHGA, UGT2B15, ZBED1, AGR2, NKX2-3, PGK2, CD99, MISP, UGT2B7, ZPBP, DSG1, CLPS, TKTL2, GARIN1B, SLC17A1, HAO2, PHGR1, SCEL, CTSE, GSG1, CLDN8, CALN1, SLC12A1, KIF2B, RNF186, VIL1, ATP10B, SFTPA1, SLC39A5, SLC22A7, LRP2, TPD52L3, TMPRSS4, ODF1, CDH1, CDH16, SPAG6, ERN2, SHCBP1L, SLC34A2, FGA, ARMC3, CAPN13, VSIG1, GP2, CABS1, AQP2, PAQR9, KNG1, CPB2, MAEL, CD5L, OLFM4, PLG, TTC29, SLC22A6, SLC9A4, HSD3B2, REG4, SULT2A1, CCER1, ABCG8, KIAA1210, CPB1, C11orf86, AKR1D1, UMOD, HEPACAM2, TM4SF20, SIM1, FAM3B, IYD, MUC15, TMC5, SLC5A12, HP, FOXG1, CWH43, DAO, WT1, LCT, DMRTB1, GSTA2, GBA3, SPINK4, CPA2, C8B, SH3GL3, ELF3, APOA1, HGD, FAM3D, C4BPA, ENPP7, AGXT, PNLIPRP1, CREB3L3, NR5A1, DEFA5, AGXT2, AP1M2, AGR3, GPX2, PRM2

Column: mmc4.xlsx-Table_S3-Unnamed_9
Genes (445): DLX2, AGT, SYNPO2L, SERPINA6, NEUROD1, NEXMIF, SPRR1B, RBP4, PLAC1, CLDN18, HOXD4, WIF1, WNT7B, CRYGC, CACNG7, FABP1, PAX2, OLIG3, KIF12, WNT10A, SEPTIN3, MYO18B, NKX2-2, CNTN2, ORM2, CDH19, APOC2, KNG1, ZIC4, SCGB3A2, HOXA5, NCAN, LRRN4, SEZ6L, PLG, PAX5, BARX1, TM4SF4, PKP1, GRIK2, HOXB8, SV2B, APOC3, FGG, KRT15, PLN, TMEM196, SLITRK2, DRAXIN, SHOX, IRX2, CARNS1, NR1H4, WNT7A, FXYD6-FXYD2, SALL3, MAL, INS, VIT, SLC6A1, AMHR2, MYBPC1, HOXB5, GLRA2, KLHDC8A, APOA2, LHX9, GPM6A, DCT, PAX1, PRR15L, FXYD2, BHMT, RSPO2, TLX3, GLP2R, HOXA11, HMGCS2, GRM3, SMPX, ST8SIA3, MYL3, BARHL1, HOXD9, RAB3C, TF, MYH11, NPPA, SOAT2, APOA1, INSM1, SEZ6, ARG1, GABRG2, CRYBB3, TNMD, MYL1, GRHL3, DCX, AMBP, REG3G, TECRL, ALX1, GABRP, AGXT, VTN, MYOG, BTBD17, ELAVL3, MEGF10, SIX1, SYT5, OTX2, PDIA2, CYP19A1, CTRC, LMX1B, TMEM235, CLCN1, TNNT2, GHRL, HJV, HOXC6, HOXC8, EMX2, CYP3A7, MPZ, MNX1, SIX2, TBX15, NHLH1, RPRM, PNOC, TTR, SPRR2F, SLC18A3, GDAP1L1, SOX21, CLEC18A, TP63, POU3F1, MYL4, HRH3, GSTA1, SIM1, CRYGS, CDK5R2, CPA1, REEP2, PRRX1, DMRTA2, HAND2, NKX6-2, CPLX2, SGCA, HOXB9, GOLGA7B, NPPB, BARHL2, HOXC5, ARHGAP36, AGTR2, EMILIN3, CELF3, IRX6, WT1, HRG, TRIM55, TCL1B, IRX1, SLC17A6, MYOZ2, NSG2, SERTM2, LHFPL3, NR0B1, GRIA4, RGL3, PLCXD3, CLDN3, TNNI2, TLX2, PENK, MAB21L2, HOXD11, LMO1, RFX4, CPA2, FOXD3, TAGLN3, SULT2A1, CRYBA1, RPS4Y1, NKX2-5, SLC32A1, PHOX2B, CACNA1B, ASGR2, KLHL41, FGB, PHOX2A, PRPH, ALB, HABP2, ISL2, FOXD2, PRL, DDC, PRRX2, RPH3A, CRYBA2, HOXD10, MATN4, KCNK2, SMYD1, MYH3, ACTL6B, ADH6, GATA5, CCN3, GRM5, CRLF1, CPB2, PRDM12, CYP17A1, UNCX, GPR22, SCG3, TRIM29, FOXF2, GATA4, PABPC1L2A, HLA-C, DMRT2, GAD2, LRRTM4, PAX3, NPY, GSTA2, ZIC2, CADM3, AFP, ONECUT3, NEUROD2, CRABP1, HOXA7, POU4F1, HOXA10, BARX2, OTX1, GREP1, SHH, SMIM24, PLA2G4F, SHOX2, EBF3, PRODH2, PAH, BHLHE22, STX1B, CYP4A11, CLPS, KREMEN2, FOXF1, SCRT2, PITX1, LHX5, UPK2, NR5A1, KRT17, GAD1, TAC1, TMEM130, CAPN6, MYL11, GBX2, SERPINA11, EBF2, DAZL, TFAP2B, SP9, MYL7, PTF1A, SLC39A5, SCN3A, MYH6, CRYBA4, HMX1, UNC13A, SERPINB7, ANGPTL3, TTC9B, CACNA1E, ARX, PITX3, FOXA3, ST18, MAB21L1, VSIG1, ITIH2, HOGA1, CRYAA, SERPINF2, SERPINA1, GABRA3, HCN4, SERPINC1, MT1X, APC2, NEFM, HAL, SRL, CAPNS2, ATCAY, DLL3, MYBPC3, CARTPT, MTTP, ADCYAP1, HOXA9, HOXD8, MYT1L, HOXC9, SERPIND1, HSPB3, SOX2, MASP1, CAMK2N2, AHSG, HOXC10, UNC45B, CCNO, APOH, ALDOB, LHX8, XIRP1, TNNC1, HOXB6, HPX, ANKRD1, KIF5A, SRRM4, SMIM18, NXPH1, SLCO1B3, STMN2, HPCAL4, UGT2B4, HAND1, HOXC11, SFRP5, GPR12, PDX1, SPRR3, FABP7, HSD17B2, CACNG2, PPP1R17, MARCHF4, ISLR2, SLC8A2, NEUROG2, DOK7, POU4F2, STMN4, NEUROD6, ASCL1, MYH7, VSTM2A, GRIN1, HOXB7, FAIM2, SPINK1, GJB1, HOXC4, LHX2, ACTG2, LGALS2, ARPP21, NKX2-3, FOXD1, ISL1, AQP5, F2, SOX10, GABRA1, GREM1, FOXA2, C1orf105, ELMOD1, NKX6-1, AMER2, MYOCD, CRYBB1, RSPO1, FGFBP2, STAR, GAP43, KLK5, CLIC6, OTP, SOX1, CRYBB2, ALX4, APOB, ORM1, OSR2, TNNI1, PAX7, SOX3, TBX4, SCGB1A1, LIPC, TACSTD2, NPHS2, NR0B2, POU3F2, COX6A2, SLITRK1, MYBPH, NXPH4, CHL1, CHRND, ZIC1, IRX4, SCG2, CALB1, NHLH2, CASQ2, MIP, LIM2, TCF21, PRSS22, TNNC2, IGSF21, NKX2-1, KCNJ15, TMPRSS2, MYL2, ITIH1, FGA, SIX3, C11orf87, KRT5, INA

Column: mmc4.xlsx-Table_S3-Unnamed_12
Genes (471): SOX21, APOA4, KRT71, MEP1A, CCNO, BEST3, KERA, AGR2, WNT7B, CRNN, PSCA, A1CF, CYP17A1, FOXA1, FBXO40, SPRR1A, CALML3, SLC39A5, GHRL, APOA1, REG4, ASCL1, CPA2, PNLIPRP1, MYL7, TNNT3, CELA3A, TTR, LIPF, TNNI3, AOC1, CLDN3, APOH, SCEL, UGT2B4, LMOD2, HEPACAM2, LRTM1, SERPIND1, CYP2C18, HOXA11, MYPN, CLCA1, CXCL14, EPS8L3, IRX5, MYBPC2, RNF128, HOXD11, ATP1B4, KRT13, HCAR2, SHOX2, GSTA1, ATCAY, AGR3, SERPINA1, LGALS7B, CAPNS2, MRLN, TBX15, CALML6, TRIM63, TNNI1, TBX5, PHOX2B, WFDC2, TFAP2C, CYP4A22, CLIC6, TNNT2, SULT2B1, AHSG, NKX2-3, TRDN, HCAR3, VSTM2A, ELAVL3, ITIH2, RHCG, NEB, CELA3B, ERBB4, ACTN2, TFF3, MYBPH, PRPH, WIF1, S100A2, F2, MYL4, CD5L, LGALS2, LGALS4, SERPINC1, KRT20, NPPA, IHH, APCDD1L, SYPL2, STMN4, PLG, CDHR5, MYO18B, SRPK3, SMIM24, APOA2, CLDN2, SERPINA3, CHP2, SPRR2E, ENPP7, LIPH, SALL1, PRODH2, ARHGAP36, ITGB1BP2, USH1C, JPH2, MYL11, AQP4, UNC45B, STAR, TRIM54, CAPN8, CPA1, BARX1, LMOD3, DUOXA1, CEL, MYBPC1, TM4SF4, SERPINA5, HAL, CHRM2, CLPS, CTSE, CBLC, CNN1, GPA33, HHATL, GSTA2, ELF3, MYL2, PRR32, RSPO2, TCF21, DPT, OVOL1, RBP4, TFF2, TTN, DEFB1, DDC, MYH11, TBX1, SYNPO2L, LDB3, SPRR2D, CAV3, DSG1, GATA4, KRT4, KLHL41, KRT12, IL36RN, PDX1, MYH7, AMPD1, SPRR1B, SBSN, KRTDAP, KDM5D, PGAM2, ADAMDEC1, UGT2B7, TMPRSS4, MYO1A, CALML5, ATP4B, COL17A1, FOXQ1, SPRR3, TMEM45B, CLCN1, FGA, HNF4G, CBLIF, CST6, KRT5, CALB1, MYOT, SMYD1, LRRC19, GPD1, KRT23, PITX1, FGFBP1, KLHL40, UPK1B, STMN2, MUC15, TP63, ANKRD1, CKM, HJV, GJB6, PHGR1, SYCN, ITIH1, WT1, IRX2, CARTPT, MISP, KRT31, ITLN1, HOXA7, CCL19, TBX4, FABP1, B3GNT3, CEACAM6, KRT78, CLCA2, STAC3, HMGCS2, APOBEC2, CPA5, CHGA, TSPAN1, AQP8, PLA2G2A, PRRX1, GJB1, RAB25, MAL, CLDN4, CLDN18, PLA2G4F, FOXA2, MYH7B, AMBP, GAD2, HES2, CRYAA, FSD2, CDH16, NSG2, MYL3, GPR22, HOXC10, SULT1C2, HOXD10, KRT15, MOGAT2, LGALS7, C4orf54, CKMT2, TFF1, SERPINI2, MYH6, XIRP1, NPHS2, CYP4F12, CCDC198, SLC6A19, KRT6A, ANGPTL3, DHRS7C, KIF12, TMEM238L, SERPINB2, NEUROD1, COXFA4L3, ALB, ABRA, MYF6, SPHKAP, CWH43, SCGN, S100A14, SFRP5, SPINK5, SPINK1, CRLF1, SGCA, CASQ2, PENK, INS, SYT4, SERPINA4, SLC5A12, MUC13, C2orf72, TNMD, TRIM55, CSRP3, FXYD2, MYOZ1, SLN, SACK1A, CXCL17, CRCT1, APOB, PKP1, SIX1, IVL, CHRND, HLA-C, RBM24, UGT3A1, FABP7, NKX2-5, DSG3, TRIM29, ALPK2, PRR9, HOXA10, ANXA13, PAX2, ADPRHL1, HPN, TMEM82, MYBPC3, GREP1, TACSTD2, FOXF1, KRT17, DES, CACNG1, FGG, TMPRSS2, IRX1, MUC5B, APOC2, NKX2-1, NPPB, MB, EMX2, TCAP, CTRC, APOC3, LYPD2, C7, ACTG2, RNF186, DNER, CA3, HLA-DRB1, FGL1, AQP12A, SOX2, SYNPR, CDH17, PLN, SERPINB5, KRT6B, SOWAHA, LY6D, VGLL2, PNRC2, AMHR2, CPB1, TNNC2, SFTPC, PRAP1, FGB, EBF3, UMOD, SLC12A1, TNNI2, MYOG, GCG, MUC6, NPC1L1, MNX1, SI, GATA5, TMPRSS11B, FXYD6-FXYD2, INA, CHGB, CORIN, C1orf105, PAX7, EVPL, HLA-DRB5, PPP1R14C, SIX2, ZNF750, MUC5AC, GJB2, ZIC1, NMRK2, ACTA1, BNIPL, XIRP2, KRT80, STYXL2, ALDOB, ACE2, FOXF2, TSPAN8, MYH3, EEF1A2, NR5A1, TYRP1, PITX2, DCT, EIF1AY, FOXA3, DSC3, HSPB7, ATP10B, ADH1C, RHOV, SERPINB13, AFP, TFAP2B, DLK1, REG3G, TNNC1, SOX10, PRR15L, POPDC3, SFN, ARPP21, PLCXD3, PAH, ALDH3B2, CASQ1, GP2, PRSS8, ATP2A1, NRAP, CDX2, USP9Y, SFTPB, TECRL, COX6A2, HAND2, SCT, CAPN6, SULT2A1, GJB3, RPS4Y1, C9orf152, KRT25, NR0B2, C1orf116, HAND1, NLGN4Y, FXYD3, KNG1, SCGB3A2, CCDC141, HSPB3, SRL, TNS4, A1BG, GRHL3, PNCK, KRT1, PTGER1, HLA-DQA1, MYOZ2, DPEP1, KRT14, MYL1, NECTIN4, SMPX

Column: mmc5.xlsx-Table_S4-Table_S4_Stage-specific_signatures_Figure_S5
Caption: organ analyzed, showing the transcriptional trajectory of maturation for the tissue/organs analyzed (Figure S2; **Table S4**)  Table S4. Specific Gene Expression Signatures per Time Point per Organ, Related to Figure S2
Genes (80): U2AF1, BEX2, NOVA2, C1QBP, FIS1, PSMB7, CTDNEP1, TXNDC17, FAU, CHD4, ZFHX3, TCF7L2, NR2F2, VANGL2, EBF3, ID4, HBE1, TCEAL4, QARS1, MIF, SAMD14, UQCRH, TUBB4B, GSTA4, CACHD1, ISYNA1, TMPO, PCBP4, AKIRIN2, ZNF207, MACROH2A2, NDUFB9, STARD3NL, NDUFV1, KLHL9, ACTL6B, NDUFA13, TRIM24, ATOX1, TLCD3B, H2BC21, SOX2, PITX2, NES, NDUFS6, CACNG4, FGF13, ZEB1, MACROH2A1, ACOT7, MAP2K2, SPSB3, UBE2L6, RPL36, NR2F1, SGTA, CD200, PACS2, AASDHPPT, DTX3, ADGRG1, LAMTOR5, MAGED4B, RPS15A, PCDH17, NTN1, FOXP2, GDAP1L1, FBXW5, NDUFA12, CS, ZFHX4, TMSB15A, KMT5B, KMT2A, TAF10, FGFBP3, CTSD, CUEDC2, OS9

Column: mmc5.xlsx-Table_S4-Unnamed_1
Genes (46): ARHGAP19, KMT2E, LDB2, VCAN, KIAA0408, SSBP2, DRAXIN, COL1A1, SEZ6, COL3A1, VSTM2L, MPPED1, SATB2, NFIA, POU3F2, BHLHE22, DCTN3, SOBP, MN1, SRM, H1-10, NFIB, PLXNA4, SLIT1, ROBO1, MLLT3, RPRM, AKAP7, NEUROD2, CCND2, FOS, KHDRBS3, HNRNPAB, MDK, IGF2, COTL1, FOXG1, NAV1, CSRP2, FABP7, MTCL3, BACH2, ZFTA, ADRA2A, SLA, NEUROD6

Column: mmc5.xlsx-Table_S4-Unnamed_2
Genes (972): ENDOD1, NRSN1, THY1, RAPGEF2, SLC24A2, PRRC2C, LIFR, ECPAS, NUAK1, KIAA1549L, EIF4G1, GPI, MOAP1, SLC6A1, MRAS, CSRP1, GALNT17, MAP1LC3B, SYN2, VAPA, CKAP5, SEPTIN2, DYNC1LI2, SLC30A9, STUM, RAB6A, SFXN5, MAG, PCDH7, AMPH, NSMF, GOLM1, OXR1, ACSL4, GABRB2, NTRK3, CLSTN3, NLRP1, MBP, EDNRB, LRIG1, RUNDC3A, TSPAN7, MYH9, RHOB, NFIX, EPS15, SF3B2, RNF187, PCDH9, AP2B1, CTNNA2, TOLLIP, FEM1B, ENO1, LRP1, MEF2D, KIFAP3, SLC22A17, PFKM, ARHGAP5, MRTFB, CYCS, FAIM2, FGFR3, CLIC4, GABARAPL2, ATN1, PABPC1, ARLN, DENND5A, RAN, NEGR1, DCAF6, DTNA, RETREG2, GIT1, A2M, OGFRL1, ILF3, HNRNPK, SYNPO, POLR2A, PRKCE, TMEM59, CNTNAP1, CCSAP, MCFD2, TMT1A, ATP6V1B2, CAND1, AHCYL1, OPTN, UBB, IQSEC1, GABARAPL1, MYLK, NRCAM, PLCB1, NARS1, SGIP1, APC2, RAB10, WASF3, SNX10, SMAP2, MYCBP2, HECTD4, RAB18, AMER2, PLPPR4, PTPRA, HTRA1, AARS1, CAPZA2, MGLL, RYR2, PRDX1, DCTN1, TMEM167A, PGRMC1, BLTP1, ATRN, NSD3, UBE2H, SPHKAP, FADS1, PJA2, PICALM, LINGO1, NRXN3, MAP2K1, SPTBN2, SDC3, RPS4X, USP46, FBXW7, SRPK2, PPP3CA, C6orf89, CALN1, PCLO, MAPK1, NIPA1, TMEM59L, NDUFA5, PSMD1, ZDHHC17, PTPRZ1, WDR47, ADGRB3, TMEM130, CAMSAP2, KCNMA1, SULT4A1, PUM2, ITPK1, GLUD1, ATP8A2, FBXW11, CNTN2, EFEMP1, NDRG4, GPR107, NCOA7, SPOCK2, DDB1, ESYT2, CAMK1D, HLA-DRA, LDHB, BRWD1, SYN1, OSBPL8, TOMM20, ETNPPL, OMG, ATP6AP2, EFCAB14, CPLX2, ADD2, PAQR8, MAP7D1, PLD3, SERPINE2, CNTN1, PRUNE2, TMEM144, RIMS3, CNTNAP2, MYH10, SYNGAP1, CD47, AFF4, STX12, BCLAF1, GPR158, SERPINI1, CHD5, SLC23A2, FEZ1, RPL4, ZHX3, MICAL2, PHYHIPL, NPTX1, TMEM132B, SLC44A2, TSPYL2, CDK17, USP34, MARCHF6, ANK3, TPI1, FAM107A, PGM2L1, PTPRN2, MFN2, KLHDC3, PTPRN, NCAM2, TMEM132A, SMIM13, RB1CC1, SCAMP1, MEGF8, DNM3, NMT1, FZD3, RUSC2, SLC1A2, SCAMP5, DDN, OAT, DDHD2, ITM2B, TMOD2, OXCT1, GABBR1, NEBL, NCOA1, B3GAT1, ARHGEF4, PANK3, SGTB, FUT9, ATXN7L3B, ABCA3, MMD, OPA1, LARP1, ARHGEF7, ACTR3, NCALD, TOM1L2, BACE1, NAP1L2, ATP1B1, ATP2B4, SPRYD3, RPL8, SYT13, STRAP, MYO10, SLC4A10, AGPAT3, ACTR1A, CAMTA1, AKT3, PDE4DIP, ARHGEF12, CALR, PAK1, LRP4, SLC2A13, SECISBP2L, GRIN2A, NGEF, GPM6B, TM9SF2, ADCY1, GABRA5, PURB, ABAT, CRMP1, PCM1, PIK3R1, PHYHIP, PCGF5, BTBD1, PTPRK, ZKSCAN1, ACTB, CD99L2, PKM, TYRO3, VPS35, PRDX6, GATM, LRP1B, GJA1, TRIP12, ACSL6, SLC39A10, WDFY3, GDI1, ATP8A1, PPP1R16B, PTPN11, EIF4H, TRIM37, NDFIP2, PTMA, PFN2, CADPS, C14orf132, MEGF9, SIRPA, CLSTN2, TIMP2, REEP5, CMIP, RHOBTB3, GPRC5B, DST, DYNC1H1, SRI, PBXIP1, DYNLL1, B2M, BAALC, RTN4, NLGN2, FAM168B, VXN, DNM1L, RAP1GAP2, KCNAB2, SPARCL1, VDAC1, TUBB4A, LAMP2, GRIN1, PPFIA2, WAC, TMX4, SEPTIN7, CNBP, SYNJ1, HERC1, DGKB, MORF4L2, MYO5A, PPT1, TACC1, HLF, PPP1R12B, CDC50A, GOLM2, CHN1, MGAT5, NIPAL3, MAPK6, LRRC8B, UBR4, GLS, ANKRD17, GDAP1, TBC1D9B, UBE2QL1, ABLIM1, PEX5L, ADCY2, CHP1, PARP1, RABGAP1L, EZR, ERMN, CBX6, SCN2A, YWHAZ, PNMA8A, KPNB1, RHBDD2, CHL1, ALDOC, CYFIP2, INPP5F, CDK14, ITGAV, MAPK8IP1, GABRB3, NAPB, ASTN1, PHF24, NPTXR, SASH1, CTNND2, FBXL16, TMEM245, GMFB, EIF5, DNAJB2, MLC1, GRIA1, PKP4, PPP2R2B, SLC6A17, OCIAD1, GABRG2, ATP6V1G2, SORT1, KLHL2, BCAN, ZNF664, CNN3, KCNB1, PEA15, IDS, WDR82, CAMKV, NEFM, MATR3, SSX2IP, ATP1A3, GRIA2, TANC2, RAB3C, TMEM123, UBE2D3, PPM1A, TAGLN3, XRCC6, SNX3, CCNY, HLA-B, GCC2, MFSD6, UBE2V2, HSPA5, CAB39, AP2A1, RAB7A, SYT11, SF3B1, CLCN3, ARL6IP5, TAX1BP1, MLF2, ARHGAP26, SPOCK1, GNAQ, LMO4, ARHGEF9, RAPGEF4, MSMO1, CNDP2, FUS, YPEL5, ZMYND11, WBP2, PLK2, DNM1, CX3CL1, BEX4, AKAP11, NRN1, FAM171B, EPB41L3, APBB1, PPP2CB, TNIK, NBR1, SLC12A5, PSD2, DNAJC6, SYNPR, PAFAH1B2, AKAP12, UHMK1, SRSF5, AGAP2, GANAB, ATRNL1, PFKP, STMN3, OPCML, SYNGR1, DNAJC5, CLU, AQP1, ADCYAP1R1, ELOVL5, KALRN, CDC42SE2, TJP1, ADD3, ARHGAP21, SBF1, AKAP6, IL6ST, ATP1B2, SELENOT, PIP4K2A, SIPA1L1, PACSIN1, VPS13D, KCTD12, HSPH1, BSN, DMTN, NAV3, KLF13, HSPA4, CDC42BPB, SCOC, VPS41, OPALIN, AQP4, LANCL1, MAOB, TTYH3, ITPKB, PLPP3, TIMP3, UBC, PPP3CB, HLA-E, GLG1, BRD2, MAT2A, GNL1, SARS1, EPB41L2, CDC42, SESN3, ARFGEF3, ALCAM, GABRG1, CLCN4, EPAS1, PCDH10, B4GAT1, HPCAL4, ZBTB4, SEPTIN4, COBL, CPEB4, RABEP1, ABI2, SORBS1, RGS5, BTBD3, DLG2, ABCA2, CYLD, ZC3H13, PSD, CACNB4, NUDT21, PTPRT, PUM1, STX1A, ZER1, TAOK1, IPO5, PRKACB, PNMA2, KIF1B, HPCA, GHITM, GABRA1, EIF4G3, SYP, BNIP3L, TPPP, LMBRD2, SACS, PARM1, RPL3, CA11, HTT, PPP3R1, RAPGEF5, ATP2B2, STX1B, SYT7, ALDH2, SERINC3, SEPTIN5, CAMK2G, SUB1, PYGB, CMTM4, MAP1A, ARL6IP1, PSAT1, GNB1, ATXN10, CNKSR2, CAMK2A, SPAG9, EFR3A, ITFG1, ZC3H7B, HSPA12A, GDA, G3BP2, DOCK3, CD59, ST8SIA3, ITPR1, KIAA0232, NFASC, UBL3, PLEC, HSPA9, ZNF106, DDAH1, PRKCB, RAB31, MADD, UQCRC2, RAP1GDS1, GRAMD1B, FRRS1L, ATP6AP1, DLG1, SERTM1, CRY2, WDR7, DIRAS2, NMNAT2, HSPA2, HERC2, BMERB1, SH3GL2, ARNT2, DNAJA1, TUBA4A, AAK1, OGA, NISCH, TPM3, PPM1L, PNMA1, CAMK2B, SV2B, ASPNAT, RNF11, FGF1, CREG2, ANKS1B, GRSF1, ABHD2, MAPK9, PREPL, TGOLN2, TOMM70, CADM2, GOLGB1, PON2, ASAH1, MAST3, SHTN1, ATP1A2, SNCB, HK1, ADAR, SCN3B, CRIM1, UBE2K, APOE, PITPNA, GNPTAB, UBE2N, KCNJ9, PPP2R5C, SCG3, KIAA0513, CNP, C1orf21, TLN2, EPHA4, PPP1R9B, KIF3A, RAP1GAP, KIF21A, SFPQ, TSPYL1, C11orf87, KIF5A, SLC38A1, HNRNPC, MAPK8IP3, CYRIA, TMED10, ATP6V1A, HNRNPA3, EHD3, PRNP, APLNR, RAP2A, RNF141, GABRA2, CRYAB, SMARCA2, PDXK, PAM, TTLL7, ASPH, MAPK10, RGMA, INPP4A, PCNP, RAB11FIP4, LMTK2, CLDN11, APC, SNCA, BPNT2, FN1, ENSA, SELENOI, NDST1, HECTD1, DLG4, FBXO41, PCMT1, ADAM22, DAAM2, PTK2, GOT1, KCNJ10, NF1, SLC60A1, FASN, ADGRB2, KIF3B, CTNNB1, CSPG5, MBNL2, TUBB2A, NUDCD3, SLC25A3, CAMKK2, VAPB, SVOP, RAB3GAP1, SATB1, RANBP2, EEF1A1, ZFR, ASH1L, LONRF2, ANXA6, LRPPRC, NDRG2, SON, NREP, AP2A2, TMEM47, PPP2R2C, BMPR2, UBA1, NRGN, SLC44A1, HUWE1, UBR3, NECAP1, DOK6, GABBR2, RCAN2, RGS4, ATP6V1E1, ANKH, ATP1A1, GUCY1B1, OSBPL1A, NTM, PALM, SORL1, NTRK2, STAT1, CD81, PITPNM3, RAD23B, SLC8A2, CDC42BPA, DIXDC1, PIP5K1C, KBTBD11, MAN1A2, PTGDS, MEF2A, FAM168A, DLGAP1, SLC25A6, ZYG11B, SLC1A4, RPH3A, NFE2L1, SEZ6L, HLA-C, PTPRF, LDLRAD4, GABRA4, NCOR1, TBL1XR1, GPRASP1, MINK1, WSB2, RAB2A, COPA, SERBP1, GRIA3, ST13, MPRIP, GSN, SLC7A5, ATP2C1, CTSB, SEC62, FAM171A1, ARPP21, TSC22D1, PTEN, CDS2, GAS7, H1-0, HIVEP2, EXTL3, SYNE1, TUBB, R3HDM1, AHNAK, RPRD1A, PDE2A, SLC1A3, SLC25A23, REPS2, DKK3, SLC9A6, ATP6V0A1, ZFAND5, ITM2C, NEDD4L, DOCK9, MAPRE3, SAMD8, PDP1, PSIP1, SLC7A11, PMP2, UBQLN1, NR1D2, EEIG2, ABR, EDIL3, ARL8B, USP9X, LZTS3, PRKCA, DDR1, FAM131B, CFL1, DIP2B, HDLBP, BCAS1, CDC42EP4, ENPP2, PRRC2A, PTPRD, BSG, PSD3, CADM4, HACD3, NSF, ATP6V0D1, PADI2, SH3BGRL, ARHGAP32, NCKAP1, NECAB1, PI4KA, PLEKHB1, SCG5, IPO7, OLFM1, SLC4A4, CAMK4, GLUL, SPTBN1, CD74, WASL, RPS6, TMEM178B, APLP2, ALDH6A1, PRKDC, AGAP3, WNK1, ROCK2, CAP2, DDX3X, IGFBP5, FAM199X, EIF3A, LAMP1, SLC17A7, NDRG3, DCLK1, NEO1, UNC13A, MOBP, ATP6V1H, ATP5F1B, PLP1, VCP, LYNX1, SOD1, DNAJB14, SEL1L, PREX1, TMSB4X, RPS24, AGT, CHRM3, ATP2B1, BCL2L2, DDX24, CAP1, DPP6, CLDND1, DUSP3, RAB30, DAZAP2, PTPA, DMXL2, TRIM9, PLEKHB2, KCNQ3, MAP2K4, SCG2, UNC80, PRPF8, C3, BIN1, AK5, SEPTIN8, C1orf115, CST3, PGK1, USP7, WLS, LDHA, VSNL1, TM9SF3, TF, ATP6V1C1, ACSL3, KTN1, HSPA8, YWHAQ, FYN, CTNNA1, S100B, ADGRL1, TPRG1L, ADAM23, GFAP, CCSER2

Column: mmc5.xlsx-Table_S4-Unnamed_3
Genes (141): GPX4, CRIP2, CBX3, ST8SIA2, PCDHGB7, AKAP9, PCDHGA11, GPC2, VIM, RUNX1T1, RPL12, FKBP3, PCDHGB2, KHDRBS1, JPT1, RPLP1, SOX4, PCDHGA1, RPS11, NICOL1, MZT2B, BCL11A, XPNPEP3, RACK1, KHSRP, PODXL2, ELAVL4, TMEFF1, SBK1, PCDHGA6, PFDN5, PSMA7, PCDHGA2, BRD3, PTMS, ZNF428, PCDHGA8, HBA1, MYL6, MEIS2, PCDHGA5, PCDHGC3, EIF3K, MAZ, ATP5MC3, ELAVL3, CTBP1, UBA52, NACA2, PCDHGA10, RSF1, HSPD1, HNRNPA0, DCX, ILF2, CTXN1, LRRC75A, KLC1, RPL35A, RBP1, RPLP2, RPL13A, MTCL2, PCDHGB6, HBG2, RPS4Y1, RPL32, RAB5C, CCT6A, XPR1, PCDHGC4, ELAVL2, TRIM28, DAAM1, DYNLRB1, COX6B1, RPL11, ELOB, BCL11B, ATP6V0C, ATP5PF, DYNC1I2, HNRNPUL1, PCBP2, RTL8C, VPS28, PLPPR3, TUBB2B, COX4I1, CCT3, C12orf57, PCDHGB4, TBCB, PCDHGC5, MAGED4, PCDHGB1, SOX11, EIF3C, RPL27A, PPDPF, PCDHGA7, SQLE, TCP1, RPS3, PCDHGA3, EIF1B, PCDHGA9, EEF1B2, GABARAP, SMARCA4, NGRN, NBEAL1, CXXC4, MAP6, PCDHGA12, MDH2, HNRNPL, NDUFA1, COX8A, HBA2, PCDHGA4, KIF21B, MRFAP1L1, IRF2BPL, DCTN2, PCBP1, DNAJB6, TMEM35A, AUTS2, LUC7L3, PRKAR2B, EVL, DPYSL5, PAFAH1B3, CELF1, ERH, CCT2, PCDHGB3, NNAT, RPL23, RBX1
